Paper: PMC10870454 (part 2 of 5)
Source: Rummagene, which extracts columns of genes from supplementary tables. Genes are given as human symbols even where the study used another organism, and not in the table's order.

Column: 12974_2024_3037_MOESM4_ESM.xlsx-3D_DEGs_per_cluster-Unnamed_0
Genes (2074): SPARC, RASSF4, PRR11, SERINC1, AKAP13, GAB3, EIF3L, RASSF1, TFCP2, TBC1D9B, CD58, TMEM236, NOTCH1, GPCPD1, LRP12, SEC62, ST13, TMSB10, P2RY6, LGALS3BP, GLUL, BHLHE40, MAFK, PLXND1, STAT6, CRLF3, ACAP3, ZNF385A, AMFR, HUWE1, HSP90B1, EHMT1, MTF1, PHF19, PLA2G4C, NCF2, ERICH1, SLCO2B1, PRKDC, MARCKSL1, CYTIP, HSPD1, SOCS2, GPX4, SOD2, GNS, TLNRD1, SLC38A6, F3, MDM2, UBR4, MS4A7, YWHAZ, KMT2D, A2M, LYZ, PLD3, VDAC2, CLEC12A, PLBD2, KDM5C, ABCD4, TLR4, PITPNA, ARMH3, C1orf122, GINM1, SEMA3C, CCL17, VMP1, UBE2D3, FGL2, UBR2, NUP160, TIA1, KIAA0930, TMEM183A, EHF, USP32, ID2, CNOT10, CFD, PHTF2, GPI, GM2A, HSPH1, CLTC, PCGF3, GATAD2B, ACTN1, BHLHE41, UGDH, WDR91, TATDN2, ANKRD12, ANAPC13, PRDM1, PFKFB3, KAT6A, RAD23A, C3orf18, PLEKHM2, MYOF, CCDC69, RC3H1, DELE1, CRYBG1, ATOX1, KCNK6, HEXB, TMEM219, FGD4, FYRD1, B2M, CD200R1, PILRB, PFN1, JAK1, SNX2, KIF11, MMP9, LY86, ARHGAP18, OGA, SIGLEC1, LMO4, GGA2, UGP2, BOD1L1, WWC3, NOTCH2NLC, CCNA2, DYRK2, COCH, GDI1, DCAF12, DOCK5, ISCU, KLHL24, OLFML3, CCR7, ARID1A, PPP1R15A, ST3GAL6, CASC3, CASS4, LENG8, ZNF316, CD70, ATPAF1, SLC38A2, CBX6, SRSF4, LUC7L, UCP2, PFKP, USP12, KLHDC3, MPP1, PSMF1, RALA, BLVRB, AMPD3, AFDN, ARFGAP3, LAP3, PEDS1, COPE, RHOC, AK4, SOCS1, TPX2, SNRPG, WDFY2, ADK, ZNF106, NET1, BLTP1, TTK, TCEAL9, NUDC, GPR157, THADA, BCL6, ZMAT3, NDUFV2, STAT2, SGK1, EID1, IFI16, ADAP2, PAN3, EEF2, UQCRH, TUT7, PPIP5K2, AKAP11, TMEM71, C1QB, PARP4, RBM5, ZNF580, STMN1, GLS, HHEX, CHCHD2, PRPF40A, CYBC1, NDUFS8, CRTAP, ADCY7, MOGS, SLC9A9, TMEM45B, NFKBIA, VMA22, TSC22D1, PRKACB, SUGP2, DNMT1, NLRC4, STX11, ARHGEF40, MAP3K2, UBR5, CAPN1, CCDC93, ZNF581, UGCG, ST3GAL5, TCF12, ERO1A, RAP2A, DHRS9, STRIP2, USP9X, PDHA1, NCEH1, CD44, TMEM37, BRD1, MEF2C, ASAP1, VPS54, AMDHD2, MITD1, RAPH1, WDR11, TLR2, THRAP3, PALLD, PLCG2, CHID1, OSGIN2, ST8SIA4, MAN2A2, NT5C2, PARVG, VPS13B, GPX3, NEMF, PEAK1, TNFRSF1B, ZDHHC2, MSR1, OXR1, ENTPD1, SPRED2, COL6A1, CDC34, MAFB, HMG20B, FNDC3A, CLEC2D, MBP, IGSF21, TIMP2, YPEL5, CKAP4, MS4A6A, SAV1, TIMP1, INSM1, SAP18, CD300LF, MYDGF, SPEF2, DAB2, BCL2L11, ATG16L2, SPP1, DENND4B, TMEM123, ARSB, ATP9B, TNFRSF14, FLOT2, TBC1D13, LIMD1, XPC, CCDC170, TNIP1, CXCL2, SLC31A2, WDR6, CRIP1, DDX3Y, VAMP5, ENSA, PSME4, FAM111A, DAPP1, GPR141, AHNAK, CORO1A, ALOX5AP, QKI, PREX1, ST3GAL1, CEP128, SCAMP2, LMNB1, NEK2, NDFIP1, LPAR6, SPR, LST1, SNRNP70, PDPN, NDUFB5, TSPAN4, MAT2A, CLEC4A, ACAT2, SWAP70, SESN3, HSPA1A, MNDA, SLC46A3, SAMSN1, WARS1, ABHD3, NFKB2, TBC1D2B, CYRIB, ADRB2, CAMSAP1, CYP27A1, ATP11C, WLS, CAPG, IRF2BPL, SNX19, EIF4H, NR3C1, SLC15A4, XPO6, TOP2A, L3MBTL4, CASZ1, MAML1, SLC38A9, NCF4, YTHDC1, DNAJB1, PTPRG, TMED7, ADRM1, FRMD4B, ARHGAP15, SEC11C, GON4L, HTT, HERC4, NUP98, BCLAF1, KDM1B, PLAUR, HK3, CAST, TBC1D14, HPS4, TTC14, SHB, CEP120, CKS1B, GPR34, BCL2A1, MYO1F, RNF213, COPRS, SYMPK, CHSY1, HOMER2, ANXA1, TPST1, CARD19, AGFG1, FUCA1, MARCKS, YEATS2, PLEKHO1, SNX10, GRN, SLCO5A1, RAP2B, NLK, STK25, NFKB1, MATK, BAG1, CORO1C, SLA, ENO1, ANKRD10, CHIT1, SUN2, OSCAR, LUC7L3, STOML2, SQSTM1, CCDC124, ITM2B, KCNN4, FBXO7, SLC28A3, CARD6, SLC44A1, SLFN11, CREM, H1-2, NUB1, COMMD5, PPP1R9B, DIPK1A, MITF, CIAO2B, KCTD7, AFF2, SET, SNU13, SUSD6, LRCH4, GDE1, AKAP10, HMBOX1, SCP2, WIPF1, MYO18A, HIPK3, PLAAT3, LAMTOR1, EZR, MIF, MS4A4A, JUP, IL32, ACSS1, CD83, AQR, RAB8B, FCHSD2, IL7R, POLR2H, SLC11A1, GRSF1, FMN1, BRMS1, MAP2K3, ALKBH5, DPP4, CDK4, DYNC1H1, PLXNB2, TGFBR2, HIPK1, BMP2K, MELTF, CERS6, NISCH, FOSL2, TLK1, EPS15, LIMCH1, CMKLR1, ATP6V1C1, HSPBAP1, AUH, MORC3, RNASE6, DEDD2, SPTAN1, SDC3, IFI30, ITPR3, DCUN1D3, KCNQ1, S1PR2, RNASE11, CMAS, CCNG1, KIF1B, MFSD12, GGH, TMEM176B, ATRN, MAP3K5, DARS1, KDM5D, UBD, PSD3, STON2, DMTF1, TSPAN33, HSF1, BLTP2, UBXN6, NT5DC1, TRIP10, TK1, SIPA1L1, IL18, WDR81, ARHGEF2, ELK4, HSP90AA1, TMED2, PHLDA3, ARHGEF10L, RIN2, HK2, PCMTD2, BLNK, COX7C, DICER1, SLC7A8, SLC48A1, TNKS, CD74, LRCH1, CTNND1, CEBPD, TTLL4, CISH, SLAMF7, TMEM140, IFIH1, TAF1D, AKAP9, RHBDD2, SRGN, TMEM147, TRAF1, FUBP1, CHD2, RGL2, CAMP, TIPRL, SUSD1, GNPDA1, ARSA, PDE4DIP, FNBP4, CASP10, UBAP1, RCC1, ADGRE5, ALOX5, MAN2A1, PHF2, WDR33, IDH1, VARS1, STARD13, SLC2A8, SLC3A2, CENPN, IL2RA, CDKN2C, PARPBP, HPGD, HSPBP1, ACO1, KLF6, SSRP1, TSPO, NAB2, CSDE1, PIK3C2A, TANK, MAFG, ATP6V0A1, SIAH2, MFSD11, BRD4, ADIPOR1, ZMYM3, HDGF, PARP14, CLIP4, DCAF10, RRBP1, CALM2, LATS1, FSTL1, LAMTOR4, LTA4H, FDX1, CLN3, TOMM7, ARHGAP25, MAPK13, HNRNPLL, AP5Z1, AP3D1, ZFC3H1, PPM1F, EPC1, BCAT1, RELCH, PLCB2, COMT, PBDC1, C5AR1, CLEC7A, LRRFIP2, RAB3IL1, VPS13D, GSTP1, PHC1, ABRACL, ZNF641, LYPLA1, KIF23, IL13RA1, PRXL2C, PTTG1IP, VPS8, ZNF362, HERC2, ALG13, CRIPT, APOL6, SREBF1, DAPK1, PARP12, GLG1, ABL1, DOCK7, ARL6IP5, DRAP1, FGD3, RNASE1, LGALS3, LILRB2, PPP1R15B, ARHGAP26, PCDH12, SLC39A6, ZNRF2, NR4A3, CREBZF, LIN7A, CDC42EP3, RELT, CTSK, TYROBP, JUNB, ILF3, EMC7, GLMP, SOCS3, FAM20C, F13A1, VOPP1, OAZ2, UBE2I, CHKA, TMEM106A, ENTR1, SPINT2, PCM1, FGD2, TRIM38, SSR3, SMIM15, STT3B, ZNF589, NUAK2, CLCN5, ALAS1, CCDC71L, VPS45, RENBP, NFATC2, DPYD, NPHP3, FPR3, KIDINS220, ITGB3, CDYL, TREM1, ATP6V0D2, ALOX15B, ZC3H7B, ARHGAP45, MXD1, TIAL1, GNAQ, KLC1, CSF2RA, LRRK1, GFRA2, LY75, NKTR, SF3B1, S100A9, SLC16A3, CPVL, GHITM, ZSWIM6, BAG5, MYADM, RAB5IF, TMEM273, CYB5A, NME4, SH3KBP1, ITPR2, LILRB5, RCSD1, TET2, VPS13C, CDKN2B, CCT4, ARPC1B, RSRP1, PDIA6, TENT2, MAP3K1, HNRNPC, NPL, TNK2, LDAF1, KIF2C, TMEM131L, HERC1, TNIP2, NUMA1, SLC5A3, DAXX, PARP8, CXCL16, GCHFR, DENND5A, ANKRD44, MED12, TNFAIP2, ZSWIM8, MROH1, SPECC1L, LETMD1, ARL8A, MAD2L1, TUFM, EBI3, AQP9, FOXK2, IL10RA, BLVRA, EXOSC7, MZT1, OTULINL, PPP3CC, PDHB, PTGER4, MLF2, ANKRD13D, FAM168A, UBA52, DNAJC13, TTC7A, CCNL1, ERGIC3, EEF1G, PRPF3, DEXI, FAABTP, VAT1, UBE2S, SYNPO2, JAK2, MAP3K14, LONP2, SIN3B, KDSR, USP53, ABCC5, ITGAM, GPR155, CLCC1, CLDN7, SDC2, CPED1, WDFY1, DNAJC18, TMUB2, SERTAD2, WSB2, MFHAS1, ANAPC4, MGLL, ADSL, RHOF, MTCL2, NAAA, CRKL, FES, PABPC4, GCLC, AMBRA1, METAP2, S100A6, APP, ATM, NAV1, ATF6B, AKAP8L, CXXC5, RELB, GFPT1, ENTPD6, LRP1, PHF20L1, IVNS1ABP, CREBL2, CNBP, IRF7, HEATR3, MBOAT2, ARHGEF11, LAGE3, PKM, SLC20A1, SRCAP, CXCR4, ABTB2, C19orf53, SPG7, PGP, SGMS1, AGRN, CD68, CNTRL, MAN1C1, H1-10, MDM4, RNF135, ARL6IP1, CCNI, UBQLN1, HAPSTR1, PCF11, CSNK1G3, CRYL1, PLOD1, DCAF8, HFE, DOCK1, USP10, HTATIP2, ARID1B, MAF, DHCR24, HCLS1, DAP, LMNB2, GATM, IL4I1, SRRM2, TFE3, MRC1, SELPLG, RBM25, PPP1R21, ITGB1BP1, RXRA, PLCB3, KCNN1, IKBKB, TNFAIP3, RFX5, BACH1, RIC1, NBN, TMEM33, CNOT12, GLIPR2, DOCK11, METRN, IL27RA, LSM4, AHCYL1, SAT1, TMEM141, SSPN, ANXA6, MS4A4E, FMNL2, CHI3L1, HAVCR2, HAGHL, RBM33, MTHFD2, MADD, ZDHHC20, TIPE3, ATP5F1B, AFTPH, COLEC12, PAFAH1B2, PIK3CG, ATRX, ITGA4, KLHL12, VEGFA, CDK13, TMEM205, SOS2, KIFC1, DNAJB2, DIP2A, ZFP36, BAZ2B, RAB31, PRKCD, SYNPO, CYFIP1, TUBA1C, USF2, OXCT1, SH3GLB1, PCSK5, DTNBP1, SPSB1, FRYL, TNRC18, OGT, CXCL5, LGALS1, GID8, REV1, PIKFYVE, PDLIM7, FLT3, ABHD2, H2AC8, ZKSCAN1, USP46, GAB2, GRAMD4, RABGAP1L, JMJD1C, GNL3, C2, SF3B2, UNC93B1, RASSF2, ALDH2, TNFSF4, SH3BGRL3, HJURP, SYF2, CRLF2, PDE6G, CD4, COPS2, CDKN2A, GRIPAP1, TCF4, NQO2, LZTS2, CCNG2, EHBP1L1, VPS26A, NUMB, PNPLA6, SERPINA1, CCR5, SASH3, BCL9L, UBA2, N4BP1, FYB1, ATF5, SPG11, FER, SNX6, TCP11L1, PLA2G15, PNISR, B4GALT1, MYSM1, CLTA, RASGEF1B, RNF130, GAS2L3, EFCAB14, TPCN1, SETDB2, SLC9A1, MAP3K13, MYO15B, EIF1B, ANKRD17, PPP1R14A, HSD17B11, KRIT1, AIF1, ME1, ABHD16A, PALM2AKAP2, ADORA2A, SLC27A3, RHOU, KPNA1, GLIPR1, TLR7, MYO5A, SLC9A7, THBD, P2RY10, BRPF3, ARHGAP9, CD22, ZFTA, TRAP1, ZNF264, SRXN1, CSNK2A2, NFE2L2, DPP9, TNS3, PHKB, WSB1, AGAP3, OSBPL8, DUSP3, PTGIR, IRF4, AFF1, DNTTIP2, ATG4C, NFIL3, S1PR1, NDUFS4, PI4KA, RIPK2, ITSN2, ITPRID2, FOS, ENTPD4, YTHDC2, SLC38A7, UAP1L1, PARP6, VAPA, CYC1, TNRC6B, SMAD7, HMOX1, IGBP1, ENO2, ADI1, DEPP1, CCDC88B, IFFO1, CHMP3, SH2B3, CD59, RIOK3, MLXIP, DNAAF9, MFNG, RCN3, SEC16A, AKAP1, SMARCA2, DNM1, SLC11A2, WDFY3, VDAC1, KLHL21, KDM4B, CSF2RB, FNIP2, OS9, DENND4C, TMEM109, UBXN1, CSF3R, MAF1, ATP6V0A2, FEM1B, AVPI1, MTSS1, SNX13, CSGALNACT2, BIN2, DUSP6, PIM2, ZGPAT, CD109, OPA1, GNAI2, CSTB, EXOC3, MTHFR, ATP6V1H, FLT1, VAMP8, NINJ1, MMP19, HMGN3, SLC36A1, HM13, IFT25, ANKHD1, ACAA1, CNN2, ZRANB1, ANKRD36C, SLU7, INPP5D, CD81, LSP1, SPAG9, UBE2Z, NBPF26, VPS52, NCS1, APPL2, NRP2, TP53BP2, CLN8, KCMF1, STING1, DHX38, FLCN, NUP188, TMEM86A, EEF2K, CBLB, INHBA, PI4KB, GBP5, NXF1, SH3BP5, SAFB, AAK1, FCGR2B, CSTF3, LRP8, ABHD10, FTH1, MYO9B, MED10, SYT11, ZFYVE16, GRINA, SIN3A, GATAD2A, FOLR2, PGLS, SLC35E1, GGA1, CD84, TSPAN3, CCNL2, HECTD1, VANGL1, PRPF8, GPATCH2L, ISG20, ATG101, DLGAP5, TASL, VPS35L, OAZ1, EVI5, EPG5, CD48, RAB23, GSPT1, STXBP5, PLK3, NDUFS3, USP48, CIRBP, PRR14L, ZFYVE26, FMNL1, INPPL1, LMNA, ALKBH7, ST6GAL1, PIK3R1, PDCD1LG2, HERC3, EPDR1, DNAJB9, STX16, CD274, PPP2R2A, TOMM70, TXLNA, TTYH3, APLP2, SLAIN2, DBNDD2, PLK1, AGO4, SGSH, SMARCA4, KLF4, HECTD4, DUSP4, TMEM38B, TUBB4B, UQCRC1, RAB6A, C12orf57, ANTXR2, DNAJB11, PIK3CD, DUSP22, C1QC, JAK3, DAZAP2, PLEC, SLC1A3, POLR2A, LNPK, NARF, STRN3, RAC2, MAP3K8, YY1, ANKS1A, H2AZ1, AGTPBP1, LGALS8, TCIRG1, ABCG1, IL21R, CDKN1A, BLOC1S1, LPP, INPP5B, ATOSA, OSTF1, ZNRF1, UBE2E3, CHCHD10, NIN, LAD1, C5AR2, ENGASE, ADAM8, ANLN, SMC2, CFDP1, CNPY3, SCAF11, KDM2B, MILR1, TUBB2A, CD163L1, ID3, EMB, NCKAP5L, TSC22D3, DENND11, HEXA, IRS2, SLC8A1, PSMA7, DENND1A, RAF1, PLP2, EP300, ECH1, METTL9, HNMT, PLBD1, TOMM20, PSMD7, CAMK1, PSRC1, UBL7, GPR132, SLC45A4, MKNK1, RFNG, DUSP10, INPP4A, TUBB2B, LRRC8C, TDRD3, TMEM59, PNRC1, EVI2B, PPP1R16B, SLC39A9, NLRP1, CDA, UPF1, POLR2I, RGL1, MACF1, MAN2B1, MAP3K3, SNTB1, JTB, FBXW5, TRAFD1, C9orf72, IFT38, ACSL5, TNNT1, RERE, GIMAP2, YBX3, CYBRD1, CSF1R, ELAC2, EEPD1, SON, KANSL1L, NDUFV1, CYP7B1, ADSS2, LYRM1, TCP1, SNX27, PRKRA, EFL1, DTNA, CIRSR, TRPS1, BST2, CDC42BPB, DYM, NDRG1, PITPNB, AP1S3, PHF1, PID1, SCN9A, PTGR3, PATL1, CEPT1, IGFBP4, IGFLR1, BRI3, CORO7, GSDME, WDR37, GOLGB1, C9orf78, STK38L, ARHGAP31, SDHA, PDLIM4, REL, TNFSF13, ARAP2, ZNF697, GSDMB, SLC2A1, DOCK4, CDIPT, TBCEL, PPP6R2, TNFRSF11A, HSPA9, CEMIP2, TRAPPC9, NOP10, MON2, ECM1, PROB1, NCOR1, TXNIP, ITGA5, EMC3, TRIM14, PAQR5, ITGAV, SLC18B1, ANKFY1, MECP2, ARRDC4, JDP2, UXT, MYCBP2, DDX21, WDR43, RALBP1, CMIP, APOL4, NUCB2, RHOQ, TNFRSF1A, CDK1, QSOX1, BCCIP, GNPTAB, ASNSD1, TARBP1, SCARF1, CTSC, ENTHD1, RCBTB2, DDX39B, ATP13A3, CKS2, RUNX1, RC3H2, N4BP2L2, SCARB1, GSK3A, ATP11B, ZBTB1, STK24, KDM5B, ZBTB10, CD86, ARGLU1, NAGK, TAB2, SPIN1, H1-5, FAM91A1, FADS2, PRXL2B, RABGEF1, ATP8B4, MFSD1, NDUFB9, TOB1, FUCA2, LSS, NAIP, MREG, CCNB1, ZMIZ1, SNX8, KCTD12, OPTN, SERPINA11, TMEM144, KLHL6, DENND3, SLC23A2, ETV3, CST3, COX6A1, ADD1, PLXNC1, CHD4, CSF1, RREB1, PIM1, CA2, DOCK10, UGGT1, USP34, TFPI2, CBFA2T2, CYTH4, SPN, IQGAP1, SPI1, ZFP36L1, ZFP36L2, PPDPF, CFP, DCTN1, SLC38A10, UBE2R2, ZFP91, TEX2, CD209, LIPA, MTHFS, NAA50, MPEG1, BTBD7, PRDX4, EMC10, BMF, TYMS, GADD45B, TPP1, TUBGCP6, CLCN7, VPS53, TRIP12, TM9SF3, OLFML2B, G3BP2, CHMP4B, CD63, IPO8, APMAP, CR1, ANKRD33B, WDR26, IDH2, ZEB2, CARD8, UBE2D2, CDC20, MYLIP, ABL2, SH3BGRL2, IL1RN, ATRAID, ATP6AP1, EIF4EBP2, ASH1L, FNBP1, BACC1, SELENOP, IQSEC1, BCL2, FSCN1, CLEC5A, NRBF2, PFDN2, PTAR1, HMMR, RGS1, CTNNB1, KPNA2, SNX1, TAMALIN, CTBS, NOTCH2NLB, ASPM, KCNMA1, COX8A, TMOD3, PPP2R1B, AOAH, EDEM2, CXCL8, KPNA4, XBP1, TNFRSF11B, PTTG1, UNC45A, ARL4C, EGLN1, MOB3B, GPD2, MTMR3, GNA15, SLC15A3, PSAP, TUSC2, HACD4, KIF20A, NPLOC4, FTL, CD52, RASSF5, ACP5, HSD17B4, PTEN, WWP1, HDLBP, FKBP15, DPYSL2, ARAP1, SETX, TNS1, CEBPZ, PRPF38B, NUPR1, HPS3, SLC12A8, TESPA1, BASP1, LGMN, UBTD2, VAMP3, TRIM47, LAMB2, SCD, SELENOK, COQ10B, IFITM3, CALR, ARRB2, CBLN3, SNX29, AKIRIN1, VAC14, MMP14, TAOK2, TBXAS1, NRP1, CDK5RAP3, PPIB, TNFAIP1, KIAA0319L, FRMD4A, RFTN1, EMILIN2, ABHD5, SPRED1, PECAM1, ZBTB7C, MKI67, GBA1, SKI, ATP6V1G1, AP1B1, PKN2, GLRX, DMXL1, IER5, NOP53, LATS2, PRKACA, BCL2L2, CD99, ZSCAN26, TNFRSF10B, CYTH2, PCNX1, EMC4, CTSB, PGD, NDUFA2, ATP5MC2, POGZ, BIRC3, TGFBI, CREB5, FAM162A, KDM4C, EHBP1, NCOR2, COA8, KDM7A, RAB32, DMXL2, NOTCH2, ANKRD46, TOMM34, CRIM1, SLC46A1, TAX1BP1, ZMYM2, EAF1, CCL13, CTSD, OTUD4, ADAMTSL4, TMEM50B, AFF4, HACD3, LRRC8D, SRSF2, ANXA5, GNG10, ZRANB2, IER3, ABCA1, ZCCHC2, MGST2, ZNF267, NPC1, GTF3A, SMARCC2, NME2, PER3, ESYT1, COL6A2, CXCL3, SIRPB2, AP3S1, RASGRF1, CNIH4, PRKAG2, ATP10D, CMTM3, EEA1, CD302, BCL11A, NELFB, TLN1, PDIA3, SNX31, TAGLN2, BIRC6, OGDH, CCL2, GAA, ADA2, DOCK2, GRAMD1A, WWOX, VCP, FCGR2A, TFEC, DNAJC3, ARHGAP4, CD82, LACC1, DSE, GNA13, GMIP, SDC4, YIF1B, UBP1, CCSER2, ZBTB7A, WASHC4, SRC, ZNF224, TFRC, DENND4A, MCM3AP, CLIP2, RTN1, CCL22, GSAP, ARHGDIB, MXI1, TRA2A, ZNF638, ZNF217, PJA2, LITAF, QPRT, CHST11, AKAP17A, RAB27A, DDX5, GNG8, TAPBP, GANAB, MGAT5, RGS19, TMC8, KMT2C, NCAPD2, DEF6, PIK3CB, CAPZA2, ZMYND8, RAB13, SP140L, PRDX2, SPTSSA, MT2A, ANXA2, C3, UBC, CLEC4E, NIBAN2, ATP6V1B2, SETD3, NOTCH3, GAS6, QPCT, NEDD4L, BATF3, LACTB, FBXL3, CEBPB, TRIB1, ANO6, BEST1, MMP2, ETNK1, RABGGTB, SYNGR2, FYN, ALDH16A1, CD80, THAP12, RASA4, PPID, C3AR1, ECE1, WDR36, ATP13A1, ABHD12, SRSF7, DST, SLC39A11, TBC1D12, TANC2, UBE2B, HPS1, GPC4, CREG1, CAV1, SMIM20, LMO2, TMEM176A, LPIN2, KIAA0232, ACTR2, SLC37A2, ATP6V1A, SYNRG, STK4, ERCC1, DIAPH1, RDX, RBL2, BTG3, LAMP3, CCDC18, NAGA, TRIM24, HSP90AB1, JUN, RBM14, REEP3, USP24, SH3PXD2A, ADPGK, EXOC1, GRK2, INF2, TRIO, CDC50A, CPM, CIITA, ASPH, IL6R, HSPA6, KDM5A, ZNF655, BLOC1S5, IGF2R, B3GNT5, MMP12, ILRUN, ARPP19, LASP1, TLR6, RRAS, CLPP, TNPO2, SLC7A11, ADAM9, PRRC2C, ATP1A1, UQCRC2, TACC1, AP2A2, NCKAP1L, SLC31A1, GTF2I, UFC1, ZMIZ2, TBC1D15, VIM, MOB1B, TRIB3, SMNDC1, NDUFB10, ARHGAP35, CALCOCO1, NAPRT, ABCC1, PLAU, FNDC3B, SETD5, FN1, ENPP2, STARD10, PTP4A3, TNFSF12, RAPGEF1, AHR, APOE, ANPEP, FBP1, NPC2, P4HA2, TCERG1, CPNE1, CD163, GMFG, ARHGAP10, VPS4A, AOC1, RTN4, ZNF117, PRKAR2B, TMT1A, PTPRC, SVIL, ADAR, PMAIP1, COX4I1, TPP2, MSANTD3, ATF3, PSD4, C1orf162, RAB3GAP1, LRIF1, CCDC50, MYO1G, STT3A, LRCH3, LAPTM5, MMADHC, ORMDL3, IRAK3, UQCRB, PPTC7, ITPR1, IL3RA, THAP4, PDGFB, MOB1A, ZNF516, TRPM2, RAPGEF2, PTGS1, CIMAP1B, CTSL, VAV3, TMX1, TMBIM1, PHPT1, CD36, KARS1, SBNO2, CLN6, ARHGAP30, AP3B1, S100A11, THAP11, SLC2A3, ACP2, NABP1, MAPRE3, DHX9, CEP55, DBNL, PTPN12, GBP2, NEU3, REPIN1, CAPZB, MAVS, RHEB, NR1H3, CNRIP1, CELSR1, TGFBR1, IL16, CCL5, PMP22, CD9, SLC49A4, DNAJC5, LY6E, CH25H, ARL6IP4, RGS10, GASK1B, PTPN1, SETD1B, CELF1, ECPAS, MOCS2, RGCC, BDP1, ESYT2, DYNLT3, ANXA3, EPHX1, KYNU, WDFY4, RBM6, CTDSP1, TMEM150B, RILPL2, ATP6V1E1, CHD8, VEZF1, MGAT4A, STEAP3, SGTB, MICAL2, UXS1, PRXL2A, PHYKPL, SQOR, TMSB4X, CACUL1, TMEM259, ATG7, PTPN11, IQGAP2, SAMD9L, USP4, TBC1D2, FOXM1, ZFHX3, USP25, BBC3, SRP68, UTY, ARHGEF1, TM6SF1, CHTOP, HELZ, KDM3A, IRF3, MSC, C1orf174, UBA7, PRC1, DIP2B, TTLL12, CTSS, FGFR1, RASAL2, CCNB2, TYK2, CYBB, NUSAP1, SPIRE1, NDUFAF3, IDO1, NDUFS7, GABARAP, ZBED1, FGR, SEL1L3, BIN1, ZZEF1, APH1A, CLINT1, CDC42SE2, RTN3, TRRAP, SELENOW, PDGFC, STUB1, MINK1, STAB1, P2RY8, SLC2A9, GPR108, FCGRT, ACE, APAF1, CHCHD7, SDF4
